Paper: PMC12566192
Gene lists read by software from the paper's tables and supplementary files (Rummagene). Names were converted to human gene symbols, whatever the organism studied; row order is not kept.

Column: medicina-61-01837.nxml-Table_A1-Genes
Genes (8): ACTA2, COL1A1, CXCL10, FN1, HPRT1, IL6, MRC1, TBP
